Paper: PMC11643130
Gene lists read by software from the paper's tables and supplementary files (Rummagene). Names were converted to human gene symbols, whatever the organism studied; row order is not kept.

Column: hep-81-198-s004.xlsx-IHF_correlations-Unnamed_8; hep-81-198-s004.xlsx-IHF_correlations-Unnamed_13
Genes (28): MMP7 LEP SPON2 MMP12 IL16 MARCO TGM2 CA5A CRP THBS2 LPL IL6 PRSS8 KITLG SOD2 IDUA IL18 REN TNFRSF11A CCL3 VEGFD HAVCR1 SLAMF7 ACE2 GLO1 AMBP PRELP HAO1
